Gene lists read by software from the paper's tables and supplementary files (Rummagene). Names were converted to human gene symbols, whatever the organism studied; row order is not kept.

Genes (21): TET2, GNAS, MPL, ETNK1, ASXL2, GNB1, KIT, ASXL1, NRAS, PPM1D, BRCC3, SF3B1, IDH2, IDH1, DNMT3A, U2AF1, TP53, JAK2, KRAS, CBL, SETBP1
Column: NIHMS2117503-supplement-Supplemental_Material.docx-0-Gene

Paper: PMC12557339
